Paper: PMC5498535
Source: Rummagene, which extracts columns of genes from supplementary tables. Genes are given as human symbols even where the study used another organism, and not in the table's order.

Column: 41598_2017_4580_MOESM2_ESM.xls-S1-Unnamed_54
Caption: be from proteins with previous evidence of palmitoylation (8.8E-34) and to contain transmembrane domains (**1**)  Dataset 1
Genes (133): RAP2B, SHMT2, ADAM10, PSMD2, GNA11, PSMC6, PSMC1, RAP2C, ZDHHC17, CCT5, ARL15, RPS6, CLTC, AP1G1, HSD17B10, PSMD1, CNOT1, PA2G4, MGST3, RPL23, CYRIB, GLG1, IARS1, SNAP23, RPS2, RPS5, SERBP1, SCCPDH, RPL5, EIF3A, RPL3, STX8, ZDHHC5, IGSF8, SLC5A6, PSMC5, ALDOA, ZDHHC20, CANX, TMEM63A, CSNK1G3, PFKP, PSMD13, LETM1, RAP2A, FKBP8, YWHAG, DYNC1H1, SLC25A11, HADHA, GNAI3, ATP5PO, HNRNPL, PSMC2, RPL10A, FLNA, IMMT, PGRMC1, GNAI2, RFX1, ZDHHC6, SEMA4D, HSPA1B, SLC38A2, SF3B1, KRAS, EEF1G, FLOT1, GNAS, CBX3, PRPF19, NOP58, LRRC1, KPNB1, EIF3C, SORT1, HMOX2, PI4K2A, AGPAT1, RPS17, MACROH2A1, GNA13, ACSL3, LNPEP, RPL18A, ATP2A3, COPA, EDC4, MYADM, VIM, TOMM40, RPL12, PIP4P1, ATP1A3, ATP1A1, CCNY, NAPA, ABCD3, FYN, ATP5F1C, EEF1D, EEF2, IGF2R, FLNB, GOLGB1, GNAQ, RTN4, ERBIN, RAP1A, EPRS1, SLC35B2, STX7, PDHB, ACAD9, DNAJC11, CCT2, CD38, STT3B, TUFM, ATP2B4, LARS1, GNAO1, FLOT2, PRKCSH, DAGLB, CSE1L, RPL10, EIF5A, RAP1B, STX12, SLC25A3, EIF3B, RPS3A

Column: 41598_2017_4580_MOESM2_ESM.xls-S1-Unnamed_57
Caption: be from proteins with previous evidence of palmitoylation (8.8E-34) and to contain transmembrane domains (**1**)  Dataset 1
Genes (169): MAP4, HMGCS1, RAP2C, RHOA, DBN1, GNA13, CAV2, IARS1, KCNK1, SMC1A, RPS27A, GAPDH, EDC4, HPCA, RPS3A, RPS5, UBTD2, CTNNA1, RHOG, PSMA6, MTHFD1, SCARB2, GNAI2, SLC44A1, STX8, RHOB, ZDHHC20, PIP4P1, RPL5, SLC5A6, SLC44A2, RFFL, PI4K2A, RPL3, CD9, CDC42SE1, ECHS1, RAP1B, CAV1, RAB3A, FLNA, FLNB, GNAI1, RPS11, PGAM1, SLC30A1, RHOC, DPYSL2, NRAS, RAB35, FLOT1, RPL12, ITM2C, TMEM63B, FERMT2, EIF5A2, DDX6, EIF3H, M6PR, PCNX3, ACTG1, STX7, RAB3B, PRPF19, PDHA1, NPC1, PPIA, LARS1, PVR, IGSF8, RGS20, LRRC1, CSNK1G3, PTPRF, SDF2L1, ETF1, SLC38A2, CANX, RPS20, RAP2A, YWHAQ, NME1, YWHAG, CORO1C, PTGFRN, SERINC1, PLP2, EFR3A, UPF1, LGALS1, RPL30, ANLN, ITM2B, RAN, RAP2B, TSPAN9, CCNY, ALDH3B1, CAPN5, TMEM50A, RP2, RPL10A, GNAS, RAB2B, ATP1A1, TUBA4A, CTNND1, DAGLB, IGF2R, EIF3C, GNAQ, RPL4, CASK, CSNK1G2, GNAI3, REEP5, CTNNB1, FASN, PLSCR1, PLSCR4, BCAM, RPLP0, YWHAE, JUP, ADORA1, FBXL20, EIF5, ERBIN, MYADM, CYRIB, G6PC3, WDR1, ADCY3, RPL10, DCUN1D3, ZDHHC6, GNA11, TOMM40, SNAP23, EEF1D, HSD17B10, RPL9, FAM120A, TCP1, TPBG, TSPAN14, LNPEP, FLOT2, GNAO1, SLC35B2, CYFIP1, PACSIN3, OGDH, ARL15, DHX9, SLC25A5, PLSCR3, MPP1, EIF6, KRAS, ATP11A, TMEM63A, RPS2, ZFR, GPI, TSPAN4, ABCC4, RTN3, ZDHHC5
